Paper: PMC3335794
Gene lists read by software from the paper's tables and supplementary files (Rummagene). Names were converted to human gene symbols, whatever the organism studied; row order is not kept.

Column: pone.0036121.s004.docx-0-Target_Gene
Caption: an aggregate PCT >0.95 (Table S1), and 49 with a total context score ≤−0.45 (**Table S2**)  Conserved human miR-125b targets with total context score ≤−0.45. (DOCX)  Click here for additional data file
Genes (48): DUS1L PODXL GANC PPP4R3A ANAPC16 IRF4 NAIF1 ACHE CCNJ LACTB SLITRK6 ENTPD1 VPS4B BIN2 COL4A3 ZSCAN29 NPL KLF13 PRRC1 IER3IP1 BAP1 NUP210 STARD13 FUT4 VAX1 SH3TC2 MEGF9 BAK1 OSBPL9 OLFML2A GCNT1 TRIM71 PPP1R12B LFNG ENPEP PTPN18 ZC3H7B SLC39A9 DRAM2 NIPAL4 PCTP ZNF792 TTC7A TMEM168 ARID3B MFHAS1 TNFSF4 ANKRD42

Column: pone.0036121.s003.docx-0-Target_Gene
Caption: Scan identified 604 conserved targets for miR-125b, with >50 demonstrating an aggregate PCT >0.95 (**Table S1**)  Conserved human miR-125b targets with aggregate probability of conserved targeting (PCT) >0.95. (DOCX)  Click here for additional data file
Genes (51): JADE2 STARD13 NIN ST8SIA4 SMURF1 ARID3B CPSF6 EVA1A NUP210 GGA2 MIDEAS ACER2 SLC39A9 UBE2R2 OSBPL9 ZNRF3 PODXL OLFML2A ENPP1 NHSL3 LIN28A IRF4 PPAT ORC2 ENPEP DUS1L PPP4R3A ZSCAN29 GJC1 TRPS1 TMEM86A SH3TC2 KLF13 MFHAS1 TGOLN2 SMG1 TLE3 SEMA4D TBC1D1 UBN1 MXD4 SPTB GRB10 PTAR1 GCNT1 BMF MYT1 ACHE LBH MTF1 RAPGEF5
